Source: Rummagene, which extracts columns of genes from supplementary tables. Genes are given as human symbols even where the study used another organism, and not in the table's order.

Genes (2344): A2M AAK1 ABCA1 ABCA6 ABCA9 ABCB1 ABCC1 ABCC5 ABCE1 ABCG1 ABHD12 ABHD17A ABHD17B ABHD2 ABHD3 ABI1 ABI2 ABL1 ABL2 ABRACL ACAA2 ACAP2 ACBD6 ACER3 ACP1 ACP5 ACSL3 ACSL5 ACTG1 ACTN2 ACVR1 ACYP2 ADA2 ADAM10 ADAM17 ADAM28 ADAM9 ADAMDEC1 ADAP2 ADCY3 ADCY7 ADH5 ADK ADM ADNP2 ADRB2 AFF1 AFF3 AFF4 AFG2A AGAP1 AGFG1 AGO2 AGO3 AGPAT4 AGPS AHCTF1 AHCYL1 AHI1 AHNAK AHR AHSA1 AIF1 AIMP1 AKAP13 AKAP9 AKIRIN1 AKIRIN2 AKR1A1 AKR1B1 ALCAM ALDH1A1 ALDH9A1 ALG13 ALG5 ALKBH7 ALOX5AP ALPK1 AMD1 AMPD3 ANAPC11 ANAPC16 ANGPTL4 ANKDD1A ANKH ANKIB1 ANKRD12 ANKRD17 ANKRD26 ANKRD28 ANKRD37 ANKRD42 ANKRD6 ANKS1A ANP32A ANP32B ANTXR1 ANTXR2 ANXA1 ANXA4 ANXA5 AP1B1 AP1G1 AP2A2 AP2B1 AP2M1 AP2S1 APBA1 APEX1 APLP2 APOC1 APOE APOLTP APP APPL2 APRT ARAP2 ARB2A ARC ARF1 ARFGAP3 ARFGEF2 ARHGAP10 ARHGAP12 ARHGAP15 ARHGAP18 ARHGAP21 ARHGAP24 ARHGAP25 ARHGAP26 ARHGAP30 ARHGAP4 ARHGAP5 ARHGAP6 ARHGDIB ARHGEF12 ARID1B ARID4A ARIH1 ARL13B ARL15 ARL4C ARL6IP1 ARL6IP4 ARL6IP5 ARL8B ARLN ARMC2 ARMCX1 ARMH3 ARPC1B ARPC3 ARPC5 ARRDC3 ARSB ASAH1 ASAP1 ASH1L ASPH ASXL1 ATF3 ATF4 ATF5 ATF6 ATG2B ATG4B ATG4C ATG7 ATM ATOSA ATOX1 ATP11C ATP13A3 ATP1A1 ATP1B1 ATP1B3 ATP2A2 ATP2C1 ATP5F1C ATP5F1D ATP5IF1 ATP5MC1 ATP5MC2 ATP5MC3 ATP5ME ATP5MF ATP5MG ATP5MJ ATP5MK ATP5PB ATP5PD ATP5PF ATP5PO ATP6AP1 ATP6AP2 ATP6V0A1 ATP6V0B ATP6V0D1 ATP6V0E1 ATP6V1B2 ATP6V1F ATP6V1G1 ATP6V1H ATP8B4 ATP9B ATRN ATRX ATXN1 ATXN2 AUP1 AURKAIP1 AUTS2 AXL B2M B3GNT5 B4GALT1 BABAM2 BACH1 BAG1 BAG3 BAIAP2 BANF1 BAX BAZ1A BAZ2B BBLN BBS9 BCAP31 BCAR3 BCAS3 BCAT1 BCL2 BCLAF1 BET1L BEX4 BLNK BLOC1S1 BLOC1S6 BLTP3A BLTP3B BLVRA BLVRB BMP2 BMP2K BMPR2 BNC2 BPTF BRAF BRD2 BRI3 BSG BST2 BTBD9 BTG1 BTG2 BTK BTRC BUD23 BUD31 C12orf57 C19orf53 C1QA C1QB C1QC C1orf122 C1orf54 C2 C2CD5 C3AR1 C5AR1 C6orf62 C9orf78 CA13 CABLES1 CACUL1 CACYBP CALHM6 CALM1 CALM2 CALM3 CALR CALU CAMKMT CAMSAP2 CANX CAPG CAPZB CASP10 CAT CBLB CBX3 CCDC107 CCDC138 CCDC14 CCDC141 CCDC170 CCDC18 CCDC71L CCDC91 CCDC93 CCL13 CCL18 CCL2 CCL24 CCL3 CCL3L3 CCL4 CCL4L2 CCL8 CCNH CCNL1 CCNT2 CCNYL1 CCR1 CCSER1 CCT3 CCT4 CCT8 CD109 CD14 CD163 CD163L1 CD164 CD200R1 CD209 CD28 CD300A CD36 CD4 CD44 CD52 CD59 CD63 CD68 CD72 CD74 CD80 CD81 CD83 CD84 CD86 CD9 CDC14A CDC26 CDC42BPB CDC73 CDCP1 CDK19 CDKAL1 CDKN1A CDKN2AIP CDV3 CEBPB CEBPZ CELF1 CEMIP2 CENPC CEP83 CETP CFAP161 CFL1 CH25H CHCHD10 CHCHD2 CHD2 CHD7 CHD9 CHID1 CHKA CHLSN CHMP2A CHMP4A CHMP5 CHN2 CHORDC1 CHST11 CHST15 CHST7 CHSY1 CHSY3 CHURC1 CIAO2B CIB1 CIRBP CISD2 CITED2 CKLF CKS2 CLEC10A CLEC4E CLIC1 CLIC2 CLINT1 CLIP1 CLIP2 CLK1 CLMP CLN8 CLNS1A CLOCK CLTA CLTC CMIP CMKLR1 CMSS1 CMTM7 CNDP2 CNOT1 CNOT2 CNOT4 CNRIP1 CNTLN COLEC12 COLGALT1 COMMD10 COMMD6 COMT COPA COPE COPRS COPS9 COPZ1 CORO1B CORO1C COX14 COX17 COX20 COX4I1 COX5A COX5B COX6A1 COX6B1 COX6C COX7A2 COX7B COX7C COX8A COXFA4L3 CPEB3 CPEB4 CPED1 CPM CPNE8 CPVL CR1 CRADD CREB1 CREB5 CREBRF CREG1 CREM CRIM1 CRY1 CRY2 CRYL1 CSDE1 CSF1R CSGALNACT1 CSGALNACT2 CSNK1A1 CSPP1 CSRNP1 CST3 CSTB CTDNEP1 CTNNA1 CTNND1 CTR9 CTSA CTSB CTSC CTSD CTSH CTSL CTSS CTSZ CTTNBP2 CTTNBP2NL CUEDC1 CUL1 CUL3 CXCL1 CXCL12 CXCL16 CXCL2 CXCL3 CXCL8 CXCL9 CYB5D1 CYB5R4 CYBA CYBB CYCS CYFIP1 CYP20A1 CYP27A1 CYREN DAAM2 DAB2 DAD1 DAGLB DAPK1 DBI DBNL DCBLD2 DCSTAMP DCUN1D4 DDAH2 DDIT3 DDX17 DDX18 DDX21 DDX24 DDX27 DDX39A DDX39B DDX3X DDX3Y DDX46 DDX5 DEF8 DEK DENND1A DENND4C DENND5B DGLUCY DHRS9 DHX15 DHX35 DHX36 DHX9 DIAPH2 DIP2A DIP2B DIP2C DIPK2A DISC1 DISP1 DLGAP4 DMXL1 DMXL2 DNAAF9 DNAJA1 DNAJA4 DNAJB1 DNAJB11 DNAJB4 DNAJB6 DNAJC1 DNAJC13 DNAJC14 DNAJC15 DNAJC2 DNAJC5B DNASE1L3 DNASE2 DNM1 DNM1L DNMBP DNMT1 DNMT3A DNPH1 DNTTIP2 DOCK1 DOCK10 DOCK11 DOCK2 DOCK4 DOCK7 DOP1B DOT1L DPP7 DRAM1 DRAM2 DRAP1 DRC8 DSE DST DSTN DTNA DTNB DUSP1 DUSP2 DUSP23 DUSP5 DUSP6 DYNC1H1 DYNC1I2 DYNLRB1 DYNLT1 DYNLT3 DYRK1A E2F3 ECD ECPAS EDA EDF1 EEA1 EED EEF1G EEF2K EEPD1 EFR3A EGFL7 EGR1 EGR2 EGR3 EHBP1L1 EHMT1 EID1 EID3 EIF1AX EIF2AK1 EIF2B3 EIF2S2 EIF3D EIF3E EIF3G EIF3J EIF3K EIF4A1 EIF4A2 EIF4A3 EIF4E EIF4EBP1 EIF4G3 EIF4H EIF5 EIF5A ELF1 ELF2 ELL ELL2 ELMO1 ELOB ELOC EMB EML4 EMP1 EMP3 ENG ENO1 ENOSF1 ENPP2 ENSA ENTPD7 ENY2 EPAS1 EPB41L1 EPB41L2 EPB41L3 EPC2 EPHX1 EPN1 EPN2 EPS15 EPS8 ERH ERO1B ERP29 ESR1 ESYT2 ETF1 ETFB ETNK1 ETS2 ETV5 EVI5 EXD3 EXOC4 EXOC6 EXOC6B EXT1 EYA2 F13A1 FAAP20 FABP4 FABP5 FAM107B FAM110A FAM110B FAM133B FAM13A FAM168A FAM193A FAM20A FAM3C FAM50A FAM53C FAM91A1 FARP1 FAXDC2 FBP1 FBXL14 FBXL5 FBXO11 FBXO30 FBXW11 FBXW7 FCER1G FCGR1A FCGR2A FCGR2B FCGR3A FCGRT FCHO2 FCHSD2 FEM1B FEM1C FER FEZ2 FGD4 FGF13 FGFR1 FGL2 FHIT FILIP1L FIS1 FKBP4 FKBP5 FLI1 FMN1 FMNL2 FMNL3 FN3K FNDC3A FNIP2 FOLR2 FOS FOSB FOSL1 FOXK2 FOXN3 FOXO1 FOXO3 FPR3 FRG1 FRMD4A FRMD4B FRS2 FRYL FTH1 FTL FUBP1 FUCA1 FUNDC2 FUOM FUS FYB1 G3BP1 GAA GAB1 GABARAP GABARAPL2 GABPB1 GADD45B GADD45G GAL3ST4 GALM GALNT1 GALNT2 GAPDH GAS2L3 GAS6 GAS7 GASK1B GATAD2A GATM GBE1 GBF1 GBP4 GCA GCHFR GCLC GCLM GCNA GEM GFOD1 GFPT1 GFRA2 GGTA1 GHITM GIPC1 GIPC2 GIT2 GLA GLIPR2 GLIS3 GLMP GLO1 GLRX GLRX3 GLRX5 GLS GLUD1 GLUL GM2A GNA13 GNAQ GNAS GNB1 GNB4 GNG12 GNPDA1 GOLGA4 GOLGB1 GOLIM4 GPATCH2 GPATCH2L GPNMB GPR137B GPR155 GPR183 GPR34 GPR42 GPRC5A GPX4 GRAMD1A GRAMD4 GRK2 GRN GSAP GSDMD GSN GSPT1 GSR GSTO1 GSTP1 GTF2A1 GTF2A2 GTF2B GTF3A GTF3C6 GTPBP4 GUSB GYPC GYS1 H2AJ H2AZ1 H2BC5 HACD2 HAGH HAPSTR1 HAS1 HBB HBEGF HCST HDAC9 HDGF HEATR5B HEBP1 HECTD1 HECTD2 HERC1 HERC4 HERC5 HERPUD1 HES1 HEXA HEXB HGF HHEX HIBCH HIF1A HIGD2A HINT1 HIPK1 HIPK3 HIVEP1 HIVEP2 HLA-A HLA-B HLA-DMA HLA-DMB HLA-DPA1 HLA-DPB1 HLA-DQA1 HLA-DRA HLA-DRB1 HLX HMGB1 HMGCS1 HMGN1 HMGN2 HMGN3 HMOX1 HNRNPA1 HNRNPA2B1 HNRNPAB HNRNPC HNRNPM HNRNPU HOMER1 HOMER3 HOOK2 HOOK3 HP1BP3 HPGDS HPS1 HRH1 HS2ST1 HS3ST1 HS3ST2 HSBP1 HSD3B7 HSP90AA1 HSP90AB1 HSP90B1 HSPA1A HSPA1B HSPA4 HSPA5 HSPA6 HSPA8 HSPA9 HSPB1 HSPD1 HSPE1 HSPE1-MOB4 HSPH1 HUWE1 ICAM1 ID2 IDH1 IDH2 IDH3G IDI1 IER2 IER3 IER3IP1 IER5 IER5L IFI16 IFI30 IFI44L IFI6 IFITM3 IFRD1 IFT88 IGF1 IGFBP4 IGFLR1 IGSF6 IL10 IL12RB2 IL13RA1 IL18 IL1A IL1RAP IL2RA IL4I1 IL4R IL6R IL6ST IL7R IMMP2L INO80 INPP1 INPPL1 INSIG1 INTS6 INVS IPMK IPO5 IPO7 IQCE IQCN IQGAP1 IQGAP2 IRAK2 IRS2 ISCU ISG15 ITFG1 ITFG2 ITGAM ITGAV ITGAX ITGB1 ITGB2 ITGB5 ITM2B ITPR2 ITPRIP ITPRIPL2 ITSN1 IVNS1ABP JAG1 JDP2 JMJD1C JPT1 JTB JUN JUNB JUND KANSL1L KAT2B KBTBD8 KCMF1 KCNJ5 KCNMA1 KCNMB4 KCTD12 KCTD3 KDELR1 KDM4B KDM6A KDM6B KHDRBS2 KHDRBS3 KIAA0232 KIAA1328 KIF13B KIF16B KIF1B KIFC3 KITLG KLF10 KLF12 KLF2 KLF3 KLF4 KLF6 KLF7 KLF9 KLHL15 KLHL18 KLHL21 KLHL24 KLHL6 KMO KMT2C KMT2E KPNA1 KPNA2 KPNA4 KRT10 KRTCAP2 KTN1 LACC1 LAIR1 LAMC1 LAMP1 LAMP2 LAMTOR1 LAMTOR2 LAMTOR3 LAMTOR5 LAP3 LAPTM5 LARGE1 LARP4 LARP4B LATS2 LCORL LDHA LDHB LDLRAD4 LGALS1 LGALS2 LGALS3 LGALS3BP LGALS9 LGMN LHFPL2 LHFPL6 LILRB4 LILRB5 LIN7C LINC02798 LIPA LITAF LMAN2 LMBR1 LMNA LMO4 LONRF3 LPAR6 LPCAT3 LPIN2 LPL LPP LRBA LRIF1 LRMDA LRP1 LRP12 LRPAP1 LRPPRC LRRC23 LRRC41 LRRC59 LRRC8C LSM3 LSM4 LSM5 LSM8 LSMEM1 LTC4S LUZP1 LY6E LY96 LYPLAL1 LYVE1 LYZ M6PR MACC1 MACF1 MAF MAF1 MAFB MAFF MAFG MAFK MAMDC2 MAML2 MAMLD1 MAN1A1 MAN1A2 MAN1C1 MAN2A1 MAN2B1 MANBA MAP2K2 MAP2K3 MAP2K5 MAP3K3 MAP4K3 MAP7 MAPK1 MAPK1IP1L MAPK6 MAPK8 MAPKAPK2 MAPRE2 MARCHF1 MARCHF6 MARCHF7 MARCKS MARCKSL1 MARK3 MAST2 MAT2A MB21D2 MBD5 MBNL1 MBOAT1 MCC MCF2L2 MCL1 MCM5 MCOLN1 MCTP1 MCTS1 MCU MCUB MDH1 ME1 MECP2 MED10 MED29 MEF2A MEF2C MERTK METAP1 METAP2 METRNL METTL15 MFHAS1 MFSD1 MFSD12 MFSD2A MGA MGAT1 MGAT4A MGAT5 MGMT MGST2 MGST3 MICOS10 MICOS13 MIDN MIOS MITF MKLN1 MKNK1 MKRN1 MLEC MLF1 MLF2 MLLT10 MMP12 MMP14 MMP19 MMP9 MOB1A MOB1B MOB3B MOB3C MON2 MORF4L2 MPC2 MPDU1 MPEG1 MPHOSPH8 MPP1 MPPED2 MRAS MRC1 MRPL11 MRPL18 MRPL20 MRPL41 MRPL51 MRPL52 MRPS18C MRPS21 MS4A4A MS4A4E MS4A6A MS4A7 MSH3 MSH6 MSN MSR1 MSRB2 MTHFD2L MTMR2 MTSS1 MVB12B MXD4 MYADM MYC MYDGF MYL12A MYL12B MYLIP MYO10 MYO1E MYO1F MYO5A MZT2B NAA15 NAA50 NAALADL2 NABP1 NAGK NAIP NAMPT NANS NARS2 NASP NAV2 NBDY NBEA NBN NCEH1 NCF4 NCKAP5 NCOA1 NCOA2 NCOA4 NDUFA1 NDUFA11 NDUFA12 NDUFA2 NDUFA3 NDUFA6 NDUFA7 NDUFAB1 NDUFAF3 NDUFAF8 NDUFB1 NDUFB10 NDUFB2 NDUFB3 NDUFB4 NDUFB5 NDUFB7 NDUFC1 NDUFC2 NDUFS5 NDUFS7 NDUFS8 NDUFV2 NEDD8 NEK10 NEK6 NENF NEU1 NFATC1 NFATC3 NFIA NFIC NFIL3 NFKB1 NFKBIA NFKBID NFKBIE NGLY1 NHSL1 NICOL1 NINJ1 NIPBL NIPSNAP2 NMT1 NOL10 NOL7 NOP10 NOP53 NOTCH2 NPAS3 NPC1 NPC2 NPHS1 NPL NPLOC4 NPM1 NQO2 NR1D2 NR1H3 NR3C1 NR3C2 NR4A1 NR4A2 NR4A3 NRARP NRIP1 NRIP3 NRP1 NRP2 NSMCE2 NSRP1 NT5C2 NTAN1 NUBP1 NUBPL NUCB1 NUCKS1 NUDC NUDT4 NUDT9 NUFIP2 NUP153 NUP188 NUP58 NUP98 NXF1 OAZ1 OAZ2 ODC1 OGFRL1 OGT OLFML2B OPA1 OPHN1 OPN3 OSBPL1A OSBPL3 OSGIN1 OST4 OSTC OTUD1 OTUD4 OTULINL P2RY13 P2RY14 P3H2 P4HA1 PA2G4 PACSIN2 PAFAH1B1 PALS1 PAM PANX1 PAPSS2 PARK7 PARP8 PAXBP1 PBDC1 PBRM1 PCBD1 PCBP3 PCCA PCF11 PCGF5 PCM1 PCNX4 PDAP1 PDCD6 PDE4D PDE4DIP PDE7B PDE8A PDGFA PDGFB PDGFC PDIA3 PDIA4 PDIA6 PDK4 PDPR PDS5B PDXK PEAK1 PEBP1 PELI1 PEPD PER1 PER2 PER3 PFDN2 PFN1 PGAP1 PGD PGLS PGRMC1 PHACTR1 PHACTR4 PHB2 PHC2 PHF20 PHKB PHLDA1 PHLDA2 PHLDB1 PHPT1 PHTF1 PHTF2 PHYH PIAS1 PIAS2 PICALM PID1 PIK3CA PIK3CG PIK3R1 PIKFYVE PITPNB PKN1 PLA2G15 PLA2G2D PLA2G4C PLA2G7 PLAA PLAAT3 PLAU PLAUR PLCL1 PLD3 PLEC PLEK PLEKHA1 PLEKHG2 PLEKHG5 PLEKHM2 PLEKHO1 PLEKHO2 PLIN2 PLPBP PLTP PLXDC2 PLXNA2 PLXND1 PMM2 PMP22 PMVK PNP PNPLA2 PNPLA8 PNRC2 POGZ POLA1 POLD4 POLG2 POLR1H POLR2A POLR2B POLR2F POLR2J POLR2K POLR2L POMP POR PPA1 PPARD PPARG PPDPF PPFIBP2 PPIB PPIG PPIL4 PPIP5K2 PPM1L PPP1CA PPP1CB PPP1CC PPP1R10 PPP1R12B PPP1R13B PPP1R14B PPP1R15A PPP1R15B PPP2R2A PPP2R2D PPP3CA PPP3R1 PPP6R3 PPT1 PPTC7 PRCP PRDM1 PRDX1 PRDX3 PRDX5 PRDX6 PRELID1 PRIM2 PRKCA PRKCG PRKCI PRKN PRMT1 PRMT2 PRMT9 PRNP PROS1 PRPF18 PRPF38B PRR5 PRRC2B PRXL2A PRXL2C PSAP PSD3 PSENEN PSMA1 PSMA4 PSMA5 PSMA6 PSMA7 PSMB1 PSMB10 PSMB2 PSMB6 PSMB8 PSMB9 PSMC2 PSMD1 PSMD12 PSMD14 PSMD7 PSMD8 PSMD9 PSME1 PSME2 PSME4 PSMF1 PSMG2 PSPC1 PTAFR PTER PTGER4 PTGES3 PTGR1 PTK2 PTPMT1 PTPN1 PTPN12 PTPRE PTPRM PTRHD1 PUM1 PURB PXDC1 PYCARD QKI QTMAN RAB10 RAB13 RAB1A RAB21 RAB22A RAB2A RAB31 RAB32 RAB3GAP1 RAB5A RAB5C RAB7A RAB7B RAB8A RAB8B RABEP1 RABGEF1 RAD51B RAF1 RALA RALBP1 RALY RAN RANBP1 RANBP2 RANBP9 RAP1B RAP2A RAP2B RAPGEF2 RAPH1 RARRES1 RASA2 RASAL2 RASGEF1B RASGRP3 RASSF8 RB1 RBBP6 RBCK1 RBM25 RBM39 RBM47 RBM6 RBMS1 RBMX RBPJ RBX1 RC3H1 RCAN1 RCHY1 RCOR1 RDH10 REEP5 RELL1 RELT REPS1 RER1 RERE RFX2 RFX3 RGCC RGL1 RGS1 RGS10 RGS19 RGS2 RHEB RHOA RHOB RHOBTB1 RHOBTB3 RHOU RIC8A RIC8B RIF1 RIPK1 RIPOR1 RIT1 RLF RLIM RNASE1 RNASE6 RNASEH2C RNASET2 RND3 RNF130 RNF145 RNF149 RNF150 RNF213 RNF216 RNF217 RNF7 RNGTT ROCK1 ROCK2 RPGR RPL10 RPL12 RPL13 RPL13A RPL15 RPL17 RPL19 RPL26 RPL27A RPL3 RPL30 RPL31 RPL36A RPL36AL RPL38 RPL7 RPLP0 RPLP1 RPS12 RPS15 RPS17 RPS18 RPS19 RPS19BP1 RPS20 RPS23 RPS25 RPS27A RPS27L RPS28 RPS4X RPS4Y1 RPS6KA2 RPS6KA3 RPSA RPSA2 RRBP1 RRP12 RTCB RTN1 RTN3 RTN4 RTRAF RUBCNL RUNDC3B RUNX1 RUVBL2 RYR1 S100A11 SACS SAMD4A SAMD4B SAMHD1 SAP130 SAP18 SARAF SASH1 SBF2 SCAF11 SCAF4 SCAF8 SCAMP2 SCAND1 SCAPER SCARB1 SCARB2 SCML1 SCML2 SCN9A SCP2 SCPEP1 SDC3 SDC4 SDCBP SDF2L1 SDHB SDHD SDS SDSL SEC11A SEC11C SEC14L1 SEC16A SEC24B SEC31A SEC61G SEL1L SELENOH SELENOK SELENOP SELENOW SEM1 SEMA4A SENP5 SENP6 SENP7 SEPTIN10 SEPTIN11 SERBP1 SERF2 SERINC5 SERPINB6 SERPING1 SERPINH1 SERTAD1 SERTAD2 SESN1 SESN3 SESTD1 SET SETD3 SETDB2 SF3B5 SF3B6 SFMBT1 SFMBT2 SFPQ SGK1 SGMS1 SGPL1 SH2B3 SH3BGRL SH3BGRL3 SH3BP5 SH3GLB1 SH3PXD2A SH3PXD2B SH3RF1 SHB SHLD2 SHMT1 SIGLEC1 SIGLEC12 SIK1 SIK2 SIK3 SIN3A SIPA1L1 SIPA1L2 SIRT1 SIVA1 SKAP2 SKI SKIC8 SKP1 SLAMF7 SLAMF8 SLBP SLC11A2 SLC12A2 SLC15A3 SLC16A1 SLC16A10 SLC16A3 SLC17A5 SLC18B1 SLC1A3 SLC20A1 SLC20A2 SLC25A13 SLC25A33 SLC25A44 SLC25A5 SLC27A4 SLC29A3 SLC2A13 SLC2A9 SLC30A1 SLC30A7 SLC31A1 SLC31A2 SLC35F5 SLC36A1 SLC37A2 SLC38A2 SLC38A6 SLC39A10 SLC39A12 SLC3A2 SLC40A1 SLC41A2 SLC43A3 SLC45A4 SLC46A3 SLC4A7 SLC5A3 SLC71A2 SLC7A8 SLC8A1 SLC9A9 SLCO2B1 SLF2 SLFN11 SLFN5 SLIRP SMAP2 SMARCA2 SMCO4 SMDT1 SMIM14 SMIM26 SMIM3 SMOX SMPDL3A SMS SMURF1 SMURF2 SMYD3 SNAP29 SNAPC1 SND1 SNF8 SNRPB SNRPB2 SNRPC SNRPD1 SNRPD2 SNRPD3 SNRPE SNRPF SNRPG SNU13 SNX10 SNX13 SNX2 SNX24 SNX25 SNX29 SNX3 SNX5 SNX6 SNX8 SNX9 SOAT1 SOCS3 SOCS6 SOD1 SOD2 SON SORCS2 SOS1 SOX5 SP4 SPAG7 SPAG9 SPART SPATS2L SPCS1 SPDYA SPI1 SPIDR SPIN1 SPINT2 SPIRE1 SPP1 SPPL3 SPRED1 SPRY2 SPTLC3 SQSTM1 SREBF1 SREK1 SRFBP1 SRGAP1 SRGAP2 SRGAP2B SRGAP2C SRGAP3 SRGN SRP14 SRP9 SRRM2 SRSF3 SRSF4 SRSF7 SSB SSBP1 SSBP2 SSNA1 SSR1 SSR2 SSR3 SSR4 ST18 ST3GAL1 ST3GAL6 ST6GAL1 ST6GALNAC3 STAB1 STAG1 STARD13 STAT1 STAU1 STAU2 STEAP1B STIP1 STK10 STK17A STK17B STK3 STK35 STMN1 STOM STOML2 STON2 STRN3 STX4 STX5 STX7 STX8 STXBP5 SUB1 SUCLG1 SUCLG2 SUFU SUMF1 SUMO1 SUMO2 SUPT16H SUPT3H SUPT5H SYNCRIP SYNGR2 SYNJ1 SYT1 TAF10 TANC2 TANGO2 TANK TASOR TASOR2 TAX1BP3 TBC1D12 TBC1D14 TBC1D22A TBC1D5 TBC1D9 TBCA TBCB TBCD TBL1XR1 TBXAS1 TCEA1 TCEAL9 TCERG1 TCF12 TCF4 TCOF1 TCP1 TDRD10 TEC TECR TENT4A TENT5A TESK2 TET2 TEX14 TFAP2C TFCP2 TFEB TFRC TGFA TGFB1 TGFB2 TGFBI TGFBR1 TGIF1 TGM2 TGOLN2 THAP2 THAP4 THBD THOC7 THRB TIAM1 TIMM13 TIMM8B TIMP2 TIPARP TIPRL TLE4 TLE5 TLNRD1 TLR1 TLR2 TLR4 TLR5 TLR7 TM4SF19 TM9SF3 TMA7 TMBIM1 TMBIM6 TMC6 TMCC1 TMED10 TMED5 TMED9 TMEM106A TMEM117 TMEM135 TMEM147 TMEM14C TMEM165 TMEM176A TMEM176B TMEM192 TMEM208 TMEM220 TMEM230 TMEM256 TMEM258 TMEM26 TMEM273 TMEM37 TMEM50A TMEM51 TMEM59 TMEM63B TMEM65 TMEM70 TMEM94 TMSB10 TMSB4X TMT1A TNF TNFAIP3 TNFRSF10D TNFRSF14 TNFRSF21 TNFRSF25 TNFRSF9 TNFSF13B TNFSF15 TNRC18 TNRC6A TNS1 TNS3 TOB2 TOMM5 TOMM6 TOMM7 TOP1 TOR1AIP1 TPCN1 TPI1 TPM4 TPMT TPP1 TPP2 TPR TPRKB TPST2 TPT1 TRA2B TRAF1 TRAK1 TRAPPC1 TRAPPC2L TRAPPC9 TREM2 TRIB1 TRIM14 TRIM28 TRIM37 TRIO TRIP12 TRMT1 TRMT112 TRPM2 TSC22D1 TSC22D2 TSC22D3 TSHZ3 TSLIG1 TSPAN3 TSPAN4 TSPYL1 TSPYL2 TTC28 TTC3 TTC7B TTLL5 TTN TTYH3 TUBA1A TUBA1C TUBB TUBB4B TUBB6 TULP2 TUT7 TWF2 TXK TXN2 TXNDC16 TXNDC17 TXNIP TXNL4A TXNRD1 TYMP TYROBP U2AF1 UAP1 UBA2 UBAP1 UBASH3B UBB UBC UBD UBE2D1 UBE2D3 UBE2E1 UBE2E2 UBE2E3 UBE2G1 UBE2L3 UBE2M UBE2N UBE2Q1 UBE2R2 UBE3A UBL3 UBL5 UBR1 UBR2 UBR3 UBR4 UBR5 UBXN1 UCP2 UFL1 UFM1 UGCG UGP2 ULK4 UNC13B UNC5C UNC93B1 UQCC5 UQCR10 UQCR11 UQCRB UQCRFS1 UQCRH UQCRQ URI1 USF2 USP12 USP14 USP15 USP32 USP34 USP36 USP37 USP7 USP9X USP9Y UST UTRN UVRAG UXT VAMP8 VAPA VCP VDAC1 VDAC2 VDAC3 VIM VMO1 VMP1 VNN1 VPS13B VPS28 VPS29 VPS8 VSIG4 VTI1B WAPL WASHC2A WASHC4 WASL WDFY2 WDFY3 WDPCP WDR26 WDR36 WDR37 WDR43 WDR45B WDR47 WDR55 WDR7 WDR70 WDR74 WDR83OS WDR91 WHRN WLS WNT2B WSB1 WWC2 WWOX WWP1 XPO4 XPR1 YBX1 YBX3 YES1 YIPF6 YLPM1 YPEL5 YTHDC2 YTHDF3 YWHAE YWHAG YWHAH YWHAZ ZBTB1 ZBTB2 ZBTB20 ZBTB43 ZC3H12C ZC3HAV1 ZCCHC14 ZCCHC2 ZDHHC14 ZEB2 ZFAND2A ZFAND3 ZFAND5 ZFC3H1 ZFHX3 ZFP36 ZFP36L1 ZFP36L2 ZFYVE16 ZFYVE28 ZHX2 ZMAT1 ZMAT2 ZMYM2 ZMYND11 ZNF106 ZNF124 ZNF141 ZNF207 ZNF267 ZNF274 ZNF331 ZNF33A ZNF407 ZNF410 ZNF438 ZNF487 ZNF516 ZNF532 ZNF609 ZNF618 ZNF644 ZNF655 ZNF704 ZNF706 ZNF800 ZNFX1 ZNHIT1 ZSWIM6 ZZEF1
Column: CAS-9999-0-s002.xlsx-Table_S6-Unnamed_1

Paper: PMC13458098 (part 1 of 4)
